Paper: PMC7242753
Source: Rummagene, which extracts columns of genes from supplementary tables. Genes are given as human symbols even where the study used another organism, and not in the table's order.

Column: fonc-10-00773.nxml--Related_genes_and_protein
Caption: important autophagy regulator in STK11 mutant lung cancer, by regulating miR-124-3p expression (Figure 3, **Table 1**)  Functional characteristics of circHIPK3 in multiple human cancersSphK1, STAT3, CDK4STAT3IGF1FOXM1COL1A1, COL4A1, CDK6WNT1, TCF4, β-cateninc-Myb, FAK, IGF1R, EGFR, YY1STAT3, Bcl-2, beclin1HPSEELF3ROCK1, CDK6AQP3IGF2BP3MCL1
Genes (8): AQP3, ELF3, FOXM1, HPSE, IGF1, IGF2BP3, MCL1, STAT3
